Paper: PMC11585778
Gene lists read by software from the paper's tables and supplementary files (Rummagene). Names were converted to human gene symbols, whatever the organism studied; row order is not kept.

Column: main.nxml-Table_3-Name
Genes (5): C6, C2, C5, C4A, C3
